Paper: PMC12234852
Source: Rummagene, which extracts columns of genes from supplementary tables. Genes are given as human symbols even where the study used another organism, and not in the table's order.

Column: 41467_2025_60975_MOESM4_ESM.xlsx-Supp_Fig_5A-Unnamed_0
Genes (7): ADAM15 IL6 LMNB1 MMP19 MMP2 TGFB1 TNF
